Paper: PMC10886984
Source: Rummagene, which extracts columns of genes from supplementary tables. Genes are given as human symbols even where the study used another organism, and not in the table's order.

Column: biomolecules-14-00213.nxml-Table_1-Target
Genes (11): AGXT, ATG5, CD44, CLDN14, CSF1, MGP, NLRP3, PPARA, SIRT1, UMOD, VDR
